Paper: PMC12741407
Source: Rummagene, which extracts columns of genes from supplementary tables. Genes are given as human symbols even where the study used another organism, and not in the table's order.

Column: mmc4.xlsx-Sheet1-Table_S1_Primers_design_for_RT-qPCR
Genes (15): MXRA8, CASTOR2, FRMD4A, HMGXB3, OTUD1, DMTF1, APOBEC3D, KMT5B, SETD9, ZNF451, DDX42, IER5L, EPHA4, SBNO2, ZNF74

Column: mmc1.pdf-2-POLR2A
Genes (12): POLR2F, POLR2L, POLR2D, POLR2M, POLR2H, POLR2E, POLR2J, POLR2K, POLR2I, POLR2C, POLR2G, POLR2B
